Paper: PMC7200578
Source: Rummagene, which extracts columns of genes from supplementary tables. Genes are given as human symbols even where the study used another organism, and not in the table's order.

Column: txy109.nxml--Unnamed_1
Caption: similar (P = 0.14 to 1.00) between the pigs fed diets 1 and 2 (**Table 8**)  The mRNA expression of selected myogenesis genes by the pigs fed a l- or dl-methionine supplemented diet before and after the 4-wk feeding trialaDiet 1MYOD1MYOGMYF5MRF4MEF2AMEF2BMEF2CMEF2D
Genes (8): MYF5, MEF2D, MYF6, MYOG, MYOD1, MEF2A, MEF2B, MEF2C
